Paper: PMC11908102
Source: Rummagene, which extracts columns of genes from supplementary tables. Genes are given as human symbols even where the study used another organism, and not in the table's order.

Column: 12859_2025_6096_MOESM2_ESM.xlsx-S2_cases_used_in_FineTuning-Table_S2_List_of_Cases_used_to_fine_tune_the_FastRP_algorithm
Genes (5): CACNA1E, EXT2, GABBR2, PACS1, PANK2

Column: 12859_2025_6096_MOESM2_ESM.xlsx-S4_Gene_and_indications_MCRD-Unnamed_1; 12859_2025_6096_MOESM2_ESM.xlsx-S4_Gene_and_indications_MCRD-Unnamed_2; 12859_2025_6096_MOESM2_ESM.xlsx-S6_Rank_results_MCRD-Unnamed_1
Genes (196): AAAS, ABCC9, ABCD1, ACO2, ACTA1, ACTB, ACTG1, ACTG2, ACVR1, ADCY5, AEBP1, AFG3L2, AHDC1, ALDH18A1, ALG12, ALPL, AMPD2, ANKRD11, ANO3, ARID1B, ARSB, ASH1L, ASXL1, ASXL3, ATM, ATP1A3, B4GALNT1, BCL11A, BMP4, BRCA2, BRPF1, C12orf57, C2CD3, CACNA1A, CACNA1E, CACNA1F, CASR, CBL, CFTR, CHAT, CHD2, CHD3, CHD7, CIC, CLN3, CLN6, CNOT1, COL2A1, COL4A2, COL4A4, CREBBP, CTCF, CTLA4, CUL3, CUL4B, CYP11A1, CYP7B1, DDX3X, DEAF1, DEGS1, DGAT1, DMD, DOCK3, DOCK8, EBF3, EFTUD2, EHMT1, ENPP1, EP300, ERCC6L2, EXOSC3, EZH2, FA2H, FAR1, FBXO11, FGFR1, FLG, FOXP1, GAA, GABBR2, GABRA1, GFAP, GJA1, GJB2, GLMN, GNPTAB, GRIN1, HCFC1, HMGCS2, HNRNPU, HTRA1, IDH1, IFIH1, JAK2, KANSL1, KAT6A, KCNA2, KCNB1, KDM6A, KIF11, KMT2A, KMT2B, KMT2D, LGI1, LOX, LTBP3, LZTR1, MAP3K7, MECP2, MEFV, MPZ, MSTO1, MUC1, MYH11, NAA15, NDUFS4, NEB, NEFL, NFKB1, NKX2-1, NONO, NPC1, NR2F1, NR2F2, NSD1, OCA2, OPA1, PACS1, PANK2, PBX1, PGAP3, PIEZO1, PIGV, PIK3R1, PKD1, PLA2G6, POGZ, POLR3A, POMGNT1, PPP3CA, PSEN1, PTEN, PTPN11, PYCR2, RECQL4, RPS6KA3, RUNX1, RYR1, SCN2A, SERPINA1, SETD5, SHANK3, SIN3A, SLC12A3, SLC20A2, SLC25A46, SLC26A3, SLC35C1, SLC6A1, SLC6A8, SMAD4, SON, SOX2, SPG7, STAG1, SYNGAP1, TBR1, TBX4, TCF4, TGFBR2, THAP1, THOC6, TIA1, TNFRSF1A, TRAPPC9, TRIO, TRIP12, TRMU, TRPS1, TRPV4, TRRAP, TSPEAR, TTN, TUBA1A, TUBB4A, UBA1, UBE2A, UBE3A, UMOD, USP9X, WAC, XPC, ZBTB18, ZC4H2, ZEB2, ZSWIM6

Column: 12859_2025_6096_MOESM2_ESM.xlsx-S5_Rank_results_DDD-Unnamed_1
Genes (755): AAAS, ABCB11, ABCB7, ABCC6, ABHD5, ACAD9, ACADM, ACADVL, ACAT1, ACOX1, ACP5, ACTB, ACY1, ADA, ADAR, ADSL, AFF2, AGA, AGK, AGL, AGPS, AIPL1, AK2, AKT1, ALDH18A1, ALDH3A2, ALDH4A1, ALDH5A1, ALDH7A1, ALDOA, ALMS1, ALPL, ALX1, ALX3, AMT, ANKH, ANKRD11, APTX, ARG1, ARID1A, ARL6, ARSA, ARSB, ARX, ASAH1, ASL, ASPA, ASXL1, ATIC, ATM, ATP6V1B1, ATP7A, ATP8B1, ATRX, AUH, B3GALT6, B4GALT7, BBS1, BBS10, BBS12, BBS2, BBS4, BBS5, BBS7, BBS9, BCKDHA, BCKDHB, BCOR, BCS1L, BFSP2, BIN1, BLM, BMP4, BMPER, BMPR1B, BRAF, BRCA2, BRIP1, BRWD3, BSND, BTD, BUB1B, CA2, CA8, CACNA1C, CARD14, CASK, CBS, CC2D1A, CC2D2A, CCBE1, CDC6, CDH15, CDH23, CDH3, CDKL5, CDKN1C, CDON, CDT1, CEP152, CEP290, CEP41, CEP57, CHD7, CHM, CHRDL1, CHST14, CHST3, CHSY1, CHUK, CIB2, CLCN7, CLDN19, CLN3, CLN5, CLN8, CNTNAP2, COL10A1, COL11A1, COL11A2, COL1A1, COL2A1, COL3A1, COL4A3, COL4A4, COL9A1, COL9A2, COL9A3, COLEC11, COMP, COQ9, COX10, COX15, COX6B1, COX7B, CPAP, CPS1, CRB1, CREBBP, CRYBA1, CRYBA4, CRYBB1, CRYBB2, CRYBB3, CRYGC, CRYGD, CSTB, CTC1, CTDP1, CTNS, CTSA, CTSD, CTSK, CUL4B, CUL7, CYP1B1, DAG1, DBT, DDB2, DDC, DDHD1, DDOST, DDR2, DDX11, DHCR7, DHFR, DHODH, DIS3L2, DLAT, DLD, DLL3, DMD, DMP1, DMPK, DNAAF19, DNAAF3, DNMT3B, DOLK, DPAGT1, DPM1, DSPP, DYM, DYNC2H1, EBP, ECEL1, EDA, EDNRB, EFNB1, EFTUD2, EHMT1, EIF2AK3, ELAC2, ELN, ENPP1, EP300, EPG5, ERCC2, ERCC3, ERCC4, ERCC5, ERCC6, ERCC8, ESCO2, ESPN, ESRRB, ETFA, ETFB, ETFDH, ETHE1, EVC, EVC2, EXOSC3, EXT1, EXT2, EYA1, EYA4, EZH2, FAH, FAM111A, FAM20C, FANCA, FANCC, FANCD2, FANCE, FBN1, FBN2, FBP1, FGD1, FGF10, FGF3, FGFR1, FGFR2, FGFR3, FHL1, FKRP, FKTN, FLG, FLNA, FLNB, FLT4, FLVCR1, FLVCR2, FOLR1, FOXC1, FOXC2, FOXE1, FOXE3, FOXF1, FOXG1, FOXN1, FOXP1, FOXP3, FOXRED1, FRAS1, FREM1, FREM2, FRMD7, FTCD, FTL, FTSJ1, FUCA1, FYCO1, FZD6, GAA, GABRB3, GALC, GALE, GALK1, GALT, GAMT, GATA2, GATA4, GATA6, GATM, GCDH, GCH1, GDF5, GDF6, GFAP, GFM1, GHR, GJA1, GJA3, GJA8, GJB2, GJB6, GJC2, GLB1, GLDC, GLE1, GLI3, GLIS3, GLMN, GLUD1, GLUL, GM2A, GNAI3, GNAS, GNPAT, GNPTAB, GNPTG, GNS, GPC3, GRIA3, GRIK2, GRIN2A, GRM6, GRXCR1, GTF2H5, GUCY2C, GUSB, HADH, HAX1, HCCS, HCFC1, HDAC4, HDAC8, HEXA, HEXB, HGF, HGSNAT, HIBCH, HINT1, HMGCL, HNF1B, HOXC13, HOXD13, HPS1, HR, HSD17B10, HSD17B4, HSPG2, HUWE1, HYAL1, HYCC1, HYDIN, HYLS1, IDS, IDUA, IFITM5, IFT122, IFT140, IFT43, IFT80, IGF1, IGF2, IGHMBP2, IGSF1, IHH, IKBKG, IL1RAPL1, ILDR1, INPP5E, INPPL1, IQSEC2, IRF6, ITGA3, ITGA7, IVD, JAK3, KANSL1, KAT6B, KBTBD13, KCNJ10, KCNQ2, KCNT1, KCTD7, KDM5C, KDM6A, KIF22, KIF7, KIRREL3, KLF1, KRAS, L1CAM, L2HGDH, LAMA2, LAMC3, LAMP2, LBR, LEMD3, LFNG, LHX3, LIG4, LMBRD1, LMX1B, LRP2, LRP4, LRP5, LRPPRC, LRTOMT, LTBP2, LYST, MAFB, MAN2B1, MANBA, MAP2K1, MAP2K2, MAP3K1, MASP1, MATN3, MC2R, MCCC1, MCCC2, MCEE, MCOLN1, MCPH1, MECP2, MED12, MEF2C, MEGF10, MEGF8, MESP2, MFRP, MFSD8, MGAT2, MGP, MID1, MITF, MKKS, MKS1, MLC1, MMAA, MMAB, MMACHC, MMADHC, MNX1, MOCS2, MPI, MPLKIP, MPV17, MSX1, MSX2, MTAP, MTM1, MTO1, MTR, MTRR, MTTP, MYCN, MYH3, MYO15A, MYO5A, MYO5B, NAGA, NAGLU, NAGS, NBN, NDE1, NDP, NDUFA1, NDUFS1, NDUFS4, NDUFS7, NDUFS8, NDUFV1, NEU1, NF1, NFU1, NHS, NIPBL, NKX2-1, NKX2-5, NKX3-2, NMNAT1, NOG, NOTCH2, NPC1, NPC2, NPHP1, NPHP3, NPHP4, NPHS1, NPHS2, NRAS, NSD1, NSDHL, NT5C3A, NTRK1, NUBPL, NYX, OBSL1, OCRL, OFD1, OPHN1, ORC1, ORC4, ORC6, OTC, OTOF, OTOGL, OTX2, OXCT1, PAK3, PALB2, PAPSS2, PAX2, PAX3, PAX6, PAX8, PC, PCBD1, PCCA, PCCB, PCDH19, PCNT, PDE4D, PDE6G, PDHX, PDSS2, PEPD, PEX1, PEX10, PEX12, PEX13, PEX14, PEX16, PEX19, PEX2, PEX26, PEX3, PEX5, PEX6, PEX7, PGK1, PHF6, PHGDH, PHOX2B, PIGL, PIGO, PIGV, PIK3CA, PIK3R1, PIK3R2, PITX2, PITX3, PKHD1, PLCE1, PLEC, PLOD1, PLOD2, PLP1, PMM2, PNKP, PNPT1, POLR1C, POLR1D, POLR3A, POLR3B, POMGNT1, POMT1, POMT2, PORCN, POU1F1, PQBP1, PRKAR1A, PROP1, PRPS1, PRRT2, PRSS12, PRSS56, PSAP, PSMB8, PTCH1, PTEN, PTH1R, PTHLH, PTPN11, PTS, PYCR1, PYGL, QDPR, RAB23, RAB39B, RAB3GAP1, RAB3GAP2, RAD21, RAF1, RAI1, RASA1, RAX, RBM8A, RECQL4, RFX6, RIPK4, RNASEH2A, RNASEH2B, RNASEH2C, RNASET2, ROBO3, ROGDI, ROR2, RPGRIP1, RPGRIP1L, RPS6KA3, RSPO4, RUNX2, SALL1, SATB2, SC5D, SCARF2, SCN1A, SCN1B, SCN4A, SCN8A, SCO1, SCO2, SDCCAG8, SDHA, SDHAF1, SEC23B, SERPINB6, SETBP1, SF3B4, SGSH, SH3PXD2B, SHH, SHOC2, SHOX, SIL1, SIX1, SIX3, SIX5, SKI, SKIC3, SLC12A6, SLC16A2, SLC17A5, SLC19A3, SLC22A5, SLC25A15, SLC25A20, SLC25A38, SLC26A2, SLC2A1, SLC2A10, SLC35C1, SLC35D1, SLC39A13, SLC46A1, SLC4A4, SLC52A3, SLC5A5, SLC6A5, SLC6A8, SLC9A6, SLX4, SMARCA2, SMARCA4, SMARCAL1, SMARCB1, SMC1A, SMOC1, SMPD1, SOS1, SOX10, SOX17, SOX2, SOX3, SOX9, SPG11, SPRED1, SRCAP, SRD5A3, SRY, STAR, STAT1, STRA6, STS, STXBP1, SUMF1, SURF1, SYNGAP1, SYP, TAT, TBCE, TBX1, TBX20, TBX3, TBX4, TBX5, TBXAS1, TCF4, TCOF1, TCTN3, TECTA, TEK, TFAP2A, TFAP2B, TGFB1, TGFBR1, TGIF1, TH, THRA, TMEM165, TMEM237, TMEM67, TMEM70, TMPRSS6, TP63, TPP1, TPRN, TRAPPC2, TRAPPC9, TREX1, TRIM32, TRIM37, TRIP11, TRPM1, TRPS1, TRPV4, TSC1, TSC2, TSHR, TSPAN7, TTC19, TTC7A, TTC8, TTN, TUBA1A, TUBA8, TUBB2B, TUSC3, TWIST1, TYR, TYRP1, UBE3A, UBR1, UGT1A1, UMPS, UPF3B, UROC1, UROS, VDR, VIPAS39, VLDLR, VSX2, WDPCP, WDR19, WDR35, WDR62, WNT10B, WNT5A, WNT7A, WT1, XPA, XPC, ZC4H2, ZDHHC9, ZEB2, ZFP57, ZFYVE26, ZIC2, ZMPSTE24, ZNF711
